Paper: PMC8527884
Gene lists read by software from the paper's tables and supplementary files (Rummagene). Names were converted to human gene symbols, whatever the organism studied; row order is not kept.

Column: Table_2.docx-0-ID
Caption: groups ( Figure 1C ), we obtained 347 DEGs (178 upregulated and 169 downregulated, **Supplementary Table 2**)  Click here for additional data file
Genes (347): COL14A1, COL11A2, IQCF3, MAN1A1, C1R, TG, BAHCC1, GFPT2, PLPP4, FAP, WIF1, SEC11C, GNGT2, MEST, NTNG1, TGFB3, ITK, C16orf89, ADGRD1, RPS6KA6, IGSF10, TCF7L2, CMIP, SLAMF9, DAPL1, ECM1, NTM, AMPH, RTN1, GLIS3, ARID3B, PANX3, CORT, BHLHE41, MSC, BAMBI, DLX4, OPN3, SMAD6, HCRT, SFTPB, SCRG1, CGREF1, FGFR2, CDH15, LUM, ABCB4, FBN1, COL24A1, ENTPD3, GPC3, PTGFR, CAMK2N1, CRYBA2, ZNF362, CALD1, HGF, LRIG1, SOD3, HEY1, AHCYL2, CABP4, FOSB, CCN5, SFTPA1, HBB, CA3, FBXO15, NAA38, NTN4, TMEM212, PCSK1N, MMP23B, GSTA1, POSTN, SYT12, ITPR1, S100A2, RHBDL2, CTXN1, DLK2, COL11A1, BICRA, SMPD3, FAM241A, PRRX1, S100A16, PHOSPHO1, PTPRZ1, FAM180A, COL6A1, POP4, TMEM145, C1RL, CPNE5, ROBO2, PLAAT3, EFHD1, CA12, HBA1, PYGM, H2AC25, JAG2, SFTPA2, GAGE12F, EMID1, CYFIP2, HOMER2, ASPSCR1, NOTUM, SLC8A3, CILP2, CD109, URI1, SCUBE3, SLC7A8, CYP26B1, NDNF, CDK18, COL2A1, RAMP1, PGF, PCSK5, CA5B, SRPK3, RAB11FIP1, DLX3, C1QTNF3, HES4, GAGE2A, SEMA3C, ZIC1, RARRES1, HMGA2, CA9, CWF19L2, MMP1, FGGY, NRXN1, CFB, GNG4, CXADR, IBSP, FOSL1, GYG2, GADD45B, CHML, SP6, TNFRSF19, VSIG10, HRH1, SAMD5, TSPAN7, DAZ1, GABRG2, CFAP300, SULF2, SLC6A15, MSX2, HMCN1, NDUFB9, CCND2, CIMIP2B, FBLN1, DLK1, ISLR, PDGFRL, ETV1, NR1D1, TAC4, EPCAM, COL9A1, ALDH1A1, CRISPLD1, DMP1, ADAM32, AMBN, AQP3, OSTN, COL3A1, GREM1, GEM, HBA2, TMCC2, COL15A1, CCNE1, LOXL4, IL11RA, FLNC, PPP1R14A, INTU, SLC36A2, TAC3, PHLDB2, COL22A1, TCEAL7, ALPL, P4HA3, MT1A, MELTF, TMSB15A, ACAN, OR4F17, IFITM5, MEGF6, TP53, SCGB1A1, SSX4, ASPN, COL6A2, PDGFD, CAMK2B, THBS3, XYLT1, FMO1, KCNJ3, C19orf12, CH25H, EFHC1, SOST, MLC1, PTN, MTSS1, SMOC1, CHRDL2, USP28, DPPA4, S100A8, PRB1, ADRA1D, GRAMD1B, STAC3, CHMP4C, FGFR4, MATN4, RGS4, S100A9, FNDC5, SMOC2, MCAM, RARRES2, ANO5, ANGPTL2, ECM2, RNASE4, TRIM17, TGFBI, CST7, RYR1, MOSPD2, WRAP53, MYEF2, EGFR, DBNDD2, CHRNA1, ARG2, DIO2, LRIG3, AHNAK2, C1S, MYH3, COL8A2, PODN, DDIT4L, PRB2, KCNK17, CHST13, PLSCR4, POPDC3, CHN2, NSG1, CERKL, SLC16A8, BMP8B, RAB27B, SAMD11, TBXA2R, APCDD1L, CRISPLD2, LOXL1, JCHAIN, ANGPT1, SAP25, GALNT14, ADAP1, MRGPRF, TTLL7, NID2, SPP2, APCDD1, PENK, SCT, THBS2, RASGRP2, EPHA3, AIM2, SSPN, RASL11B, DKK1, SFTPC, CAV1, DEPP1, GPI, HTRA1, PTGDS, SCGB3A2, RPL22L1, FAT3, NR2F1, SEMA4B, SLC14A1, GNG12, ACTA2, IGF2, MICAL2, AEBP1, FOLR1, NETO2, SCGB3A1, MFAP4, KAZALD1, NPB, PDCD2L, GAS1, GZMA, TNNT3, COL27A1, UQCRFS1, CRIP1, SPON2, WNT5B, EGFL6, HEPH, CRYGS, GADD45A, AMELX, CNBD2, ITGA11, HSPA12B, KLK4, GAL, FBLN7, ARHGAP44, MEPE, LY6K, FBLN5, TNFRSF6B

Column: Table_1.docx-0-ID
Caption: ( Figure 1B ), we found 210 coexpressed genes (165 upregulated and 45 downregulated, **Supplementary Table 1**)  Click here for additional data file
Genes (136): HAUS2, ZNF486, GPT2, RPLP1, IBTK, CCT3, UQCRH, CDH11, FRG1, MCM8, NPY, RPL27A, POSTN, SSPN, GJA1, PTMA, HSD17B7, RPS28, ATP1B3, RAX2, CST1, RPL23, SLC25A51, SULF2, IL18, PRB2, AMBN, CD68, MTDH, PTGES3, EIF3A, ALPP, RPL7, COL3A1, GREM1, AMY1C, SLPI, TDRD1, GMFG, FAT3, HNRNPA3, MINDY1, EEF1A2, CAV1, WSB2, ITM2A, HACD4, H2BC12L, TIMP2, ASNS, MYH7, OSBPL8, NPPB, SLC7A5, MLPH, GDI2, SUMO2, RPS3A, RSRP1, AGPAT5, AXL, PRB3, EGFL6, WIPF1, LGALS7, ACTG1, SLC16A3, YRDC, HNRNPA2B1, IL1B, PTGDS, SLC5A8, MRPL51, TAF15, FH, CCN1, FRZB, ALDH1A3, PPT1, KRT18, NDUFB9, CXCL8, VCAN, A2M, LYPLA1, CPE, IL6, VGF, CST6, PIP4K2B, MIMS2, SEPTIN11, NQO1, USP49, ANKRD30B, PHGDH, FAM162A, DNAJC28, ZNF14, MAMDC2, LDHB, ITM2B, PTH1R, PSAT1, PAGE2B, IER3, HSPA1A, SAR1A, KPNA2, TUBB3, GABRB1, LMOD3, RPL10A, TSLIG3A, PHLDA1, RPL14, NTS, CRHBP, LRRFIP1, ZNF223, RPN2, HLA-DQB2, NUCB2, TRIB3, ARPC5, RBBP7, IBSP, TRIP12, RELN, ACTR3, PRB1, GHR, CDH2, DCAF13, THRA, PHTF2
